Paper: PMC11999195
Gene lists read by software from the paper's tables and supplementary files (Rummagene). Names were converted to human gene symbols, whatever the organism studied; row order is not kept.

Column: BLOODA_ADV-2024-014136-mmc2.xlsx-ctDNA-Unnamed_3
Genes (57): BTG1, TNFRSF14, H2AC17, ZFP36L1, FAS, BCL10, H1-5, ACTB, SGK1, NFKBIE, KLHL6, CD79B, CDC50A, BCL6, H1-2, CARD11, NFKBIA, BTK, BRAF, EZH2, TP53, CD70, H2BC12, ZEB2, ETV6, MYD88, STAT3, NOTCH2, PTEN, SPEN, H2AC6, ETS1, CD83, BCL2, TNFAIP3, H1-3, GNA13, MEF2B, CD58, HVCN1, IRF8, ZC3H12A, KMT2D, MYC, TOX, PLCG2, PIM1, LTB, CREBBP, GRHPR, PRDM1, RHOA, UBE2A, B2M, TBL1XR1, SF3B1, H1-4

Column: BLOODA_ADV-2024-014136-mmc2.xlsx-Tissue_biopsy-Unnamed_3
Genes (57): TBL1XR1, ACTB, H2AC17, KMT2D, CD70, PRDM1, NOTCH2, H2AC6, BTK, TOX, H1-4, BTG1, STAT3, TP53, B2M, BRAF, BCL2, NFKBIE, ETV6, PTEN, GNA13, HVCN1, CARD11, TNFAIP3, FAS, LTB, TNFRSF14, IRF8, UBE2A, SPEN, MEF2B, BCL10, CREBBP, EZH2, PLCG2, KLHL6, MYD88, NFKBIA, CD274, PIM1, CDC50A, H1-3, ZC3H12A, ZFP36L1, SGK1, CD58, H1-2, H2BC12, CD79B, CD83, BCL6, RHOA, H1-5, MYC, ZEB2, GRHPR, SF3B1
